Paper: PMC4633392
Gene lists read by software from the paper's tables and supplementary files (Rummagene). Names were converted to human gene symbols, whatever the organism studied; row order is not kept.

Column: v1.xml-Table_1-Gene
Genes (21): CCL2 TAC1 CALCRL SOX2 CALCB RAMP1 ATF3 NGF EGFR CSF1 CALCA GFAP IL6 NES MMP3 VIM CSF1R CNTFR CD68 CD163 TACR1
